Paper: PMC3764148
Source: Rummagene, which extracts columns of genes from supplementary tables. Genes are given as human symbols even where the study used another organism, and not in the table's order.

Column: pgen.1003777.s010.csv--gene
Caption: frequency with which each donor and acceptor splice site was used (see Tables S4, **S5**)  Estimated .999 CI of rate of acceptor site used in expressed circular RNA by ENCODE cell type per circular isoform. Fields in table: type, method = exact binomial CI, x = number of circles using acceptor site per gene per cell type, n = total number of circles in this gene and type, mean = fraction of circles using this acceptor site, lower = lower .999 CI for p, upper = upper .999 CI for p, acceptor = acceptor position, gene.(CSV)  Click here for additional data file
Genes (224): AAGAB, ABCB6, ABHD12, ABHD2, ADAMTS19, ADAMTS6, ADGRA3, ADSL, AFAP1, AFF1, AGFG1, AMBRA1, ANAPC5, ANKRD12, AP3D1, AP4M1, ARHGAP12, ARHGEF10L, ARHGEF12, ARHGEF28, ARID1B, ASAP1, ASPH, ATP9A, AXL, BACH1, BANP, BARD1, BAZ1A, BIRC6, BMPR2, BNC2, CAMSAP1, CBFA2T2, CCDC134, CCNB1, CCT3, CEMIP, CEP192, CEP72, CHST15, CLEC16A, CLIP2, CNN2, CNOT1, CORO1C, CREBBP, CRIM1, CTIF, CTNNA1, DCAF6, DDB1, DENND1A, DLG1, DNAJC5, DOCK1, DRAM1, DROSHA, DYM, EIF3I, EIF4G3, EML4, EML5, EPHB1, EPHB4, ERGIC1, ERI3, ETFA, EVC2, FAM120A, FAM120B, FAM13B, FANCL, FAT1, FBLN5, FBXW7, FCHO2, FGFR1, FIP1L1, FKBP8, FLNB, FNDC3B, FOXK2, FOXM1, FOXP1, FUT8, GLIS3, GNB1, GRM4, GUSB, HERC4, HIPK1, HIPK3, HIRA, IGF1R, IKBKB, IL20RB, INO80, KDM4C, KMT2C, KPNB1, LAMB1, LAPTM4B, LDLR, LDLRAD3, LMBR1, LPAR1, LRBA, LRCH3, MATR3, MBNL1, MBOAT2, MEMO1, MGA, MIB1, MRPS35, MTHFD2L, MTO1, MYO9B, MYOF, NBAS, NBPF9, NFATC3, NID2, NRDC, NRIP1, NUP54, NUP98, OGDH, PABPC1, PAPPA, PASK, PDE4D, PDE8A, PDK1, PDS5B, PDXK, PHC3, PHIP, PHKB, PICALM, PIP5K1C, PRKAR1B, PRKCB, PSEN1, PTK2, PTP4A2, RACGAP1, RBM23, RBM33, RBM5, RBMS2, RBSN, RERE, REV1, RHOT1, RICTOR, RNF10, RNF138, RNF19B, RPA1, RPS5, RREB1, RTN4, SCAF8, SCAP, SCMH1, SEC24B, SEC31A, SEMA3C, SFMBT2, SLC15A4, SLC30A7, SLC43A1, SLC71A2, SLC7A6, SMN1, SNTB2, SNX5, SPECC1, SPIDR, SRCAP, SSH2, ST3GAL3, STIL, STT3B, STXBP5, TADA2A, TANC1, TBCD, THSD4, TIMMDC1, TMEM181, TMEM245, TNPO2, TNPO3, TOLLIP, TRIM24, TRIM33, TRIP12, TULP4, UBA2, UBAP2, UBAP2L, UBE2R2, UBQLN1, UIMC1, UXS1, VAPA, VCAN, VIRMA, VMP1, WDPCP, WDR37, WDR62, WWC3, XPO1, XPO6, XRN2, ZCCHC7, ZDHHC7, ZMYM4, ZNF148, ZRANB1

Column: pgen.1003777.s009.csv--gene
Caption: estimated the frequency with which each donor and acceptor splice site was used (see **Tables S4**)  Estimated .999 CI of rate of donor site used in expressed circular RNA by ENCODE cell type per circular isoform. Fields in table: type, method = exact binomial CI, x = number of circles using donor site per gene per cell type, n = total number of circles in this gene and type, mean = fraction of circles using this donor site, lower = lower .999 CI for p, upper = upper .999 CI for p, donor = donor position, gene.(CSV)  Click here for additional data file
Genes (220): AAGAB, ABHD12, ABHD2, ADAMTS19, ADAMTS6, ADGRA3, ADSL, AFAP1, AFF1, AGFG1, AMBRA1, ANAPC5, ANKLE2, ANKRD12, AP3D1, AP4M1, ARHGAP12, ARHGEF12, ARHGEF28, ARID1B, ASAP1, ASPH, ATP6V0A1, ATP9A, AXL, BACE2, BACH1, BANP, BARD1, BIRC6, BMPR2, BNC2, CAMSAP1, CBFA2T2, CCNB1, CCT3, CEMIP, CEP192, CLEC16A, CLIP2, CNN2, CNOT1, CORO1C, CREBBP, CRIM1, CTIF, CTNNA1, DAP3, DCAF6, DDB1, DENND1A, DHRS3, DLG1, DOCK1, DRAM1, DROSHA, DUSP22, DYM, EIF3I, EIF4G3, EML4, EML5, EPHB1, EPHB4, ERGIC1, ERI3, ETFA, EVC2, FAM120A, FAM120B, FAM13B, FANCL, FBLN5, FBXW7, FCHO2, FGFR1, FIP1L1, FKBP8, FLNB, FNDC3B, FOXK2, FOXM1, FOXP1, FUT8, GLIS3, GNB1, GPR161, GRHL2, GRHPR, GUSB, HIPK1, HIPK3, HIRA, IGF1R, IKBKB, IL20RB, INO80, KDM4C, KMT2C, KPNB1, LAMB1, LAPTM4B, LDLR, LDLRAD3, LMBR1, LPAR1, LRBA, LRCH3, LZIC, MBNL1, MBOAT2, MEMO1, MGA, MIB1, MTHFD2L, MTO1, MYO19, MYO9B, MYOF, NBAS, NFATC3, NRIP1, NUP54, NUP98, OGDH, PABPC1, PAPPA, PASK, PDE4D, PDE8A, PDK1, PDXK, PHC3, PHKB, PICALM, PIP5K1C, PRKCB, PRKD3, PSEN1, PTK2, PTP4A2, RASGRF2, RBM33, RBM5, RBMS2, RBSN, RERE, RHOT1, RICTOR, RNF10, RNF138, RNF19B, RPS5, RREB1, RTN4, SCAF8, SCAP, SCMH1, SDF4, SEC24B, SEC31A, SEMA3C, SFMBT2, SHKBP1, SLC30A7, SLC43A1, SLC71A2, SLC7A6, SMN1, SNTB2, SNX5, SPECC1, SPIDR, SPPL3, SRCAP, SSH2, ST3GAL3, STIL, STXBP5, TADA2A, TANC1, TBCD, THSD4, TIMMDC1, TMEM181, TMEM245, TNPO2, TNPO3, TOLLIP, TRIM24, TRIM33, TRIP12, TSNARE1, TULP4, UBA2, UBAP2, UBAP2L, UBQLN1, UBXN7, UIMC1, URI1, UXS1, VDAC1, VIRMA, VMP1, WDR37, WDR62, XPO1, XPO6, XRN2, ZCCHC7, ZDHHC4, ZDHHC7, ZFAND6, ZFX, ZMYM4, ZNF148, ZNF608, ZNF652, ZRANB1

Column: pgen.1003777.s014.csv--gene
Caption: choose genes shown in Figure 6 and the table of values is listed in **Table S9**  Estimated coefficients in Poisson model of linear and circular isoform abundance by gene. Fields in table: reptype = celltype and replicate type, celltype = cell type, isomark = concatenated coordinates of start and stop from Table S1, genexp = RPKM of linear transcript,circle = circle counts, gene, logrpkm = log (rpmk) gene expression, resid = residual from fitting the GLM with poisson link in R below using the first 6 columns, fitted = fitted value after fitting the GLM with poisson link in R below using the first 6 columns: gg = glm(as.numeric(as.vector(rall$circle))∼log(as.numeric(as.vector(rall$genexp))) * rall$iso+rall$reptype, family = “poisson”).(CSV)  Click here for additional data file
Genes (304): AAGAB, ABCB6, ABHD12, ABHD2, ABTB1, ACSF3, ACVR2A, ADAMTS19, ADAMTS6, ADCY2, ADGRA3, ADSL, AFAP1, AFF1, AGFG1, AKR1A1, AMBRA1, ANAPC5, ANKLE2, ANKRD12, AP1M2, AP3D1, AP4B1, AP4M1, ARHGAP12, ARHGEF10L, ARHGEF12, ARID1B, ASAP1, ASPH, ASXL1, ATP5F1C, ATP6V0A1, ATP9A, ATRNL1, AXL, BACE2, BACH1, BANP, BARD1, BAZ1A, BIRC6, BMPR2, BNC2, CAMSAP1, CBFA2T2, CCDC134, CCNB1, CCT3, CDYL, CEMIP, CEP192, CEP72, CES2, CHD7, CHST15, CLEC16A, CLIP2, CNN2, CNOT1, CORO1C, CREBBP, CRIM1, CTIF, CTNNA1, CTNNB1, CYP24A1, DAP3, DCAF6, DDB1, DENND1A, DENND4B, DHRS3, DLG1, DNAJB12, DNAJC5, DNAJC6, DOCK1, DRAM1, DROSHA, DUSP22, DYM, DYRK1A, EIF3D, EIF3I, EIF4G3, EML4, EML5, ENAH, EPHB1, EPHB4, ERGIC1, ERI3, ETFA, EVC2, FAM120A, FAM120B, FAM13B, FANCL, FAT1, FBLN5, FBXW7, FCHO2, FGFR1, FIP1L1, FKBP8, FLNB, FNDC3B, FOXK2, FOXM1, FOXO3, FOXP1, FUT8, GLIS3, GNB1, GPR161, GPSM2, GRHL2, GRHPR, GRM4, GUSB, HERC4, HIPK1, HIPK2, HIPK3, HIRA, IGF1R, IKBKB, IL20RB, INO80, ITGAL, ITGB6, KDM4C, KDM5B, KIAA1958, KMT2C, KPNB1, LAMB1, LAPTM4B, LDLR, LDLRAD3, LEPROTL1, LMBR1, LPAR1, LRBA, LRCH3, LZIC, MATR3, MBNL1, MBOAT2, MCCC1, MCU, MEIS3, MEMO1, MGA, MIB1, MRPS35, MTHFD2L, MTO1, MUC16, MVP, MYO19, MYO9B, MYOF, NBAS, NBPF9, NDUFB2, NFATC3, NID2, NRDC, NRIP1, NUP54, NUP98, OGDH, PABPC1, PAPPA, PASK, PCMT1, PDE4B, PDE4D, PDE8A, PDK1, PDS5B, PDXK, PHC3, PHIP, PHKB, PICALM, PIP5K1C, POLR2E, PRKAR1B, PRKCB, PRKCSH, PRKD3, PSEN1, PTK2, PTP4A2, RABGGTA, RACGAP1, RASGRF2, RBM23, RBM33, RBM5, RBMS2, RBSN, RERE, REV1, RHOT1, RICTOR, RNF10, RNF138, RNF19B, RPA1, RPS5, RREB1, RSRC1, RTN4, RUSC2, SCAF8, SCAP, SCMH1, SDF4, SEC24B, SEC31A, SEC61A1, SEMA3C, SETD3, SFMBT2, SHKBP1, SLC15A4, SLC30A7, SLC43A1, SLC71A2, SLC7A6, SLC8A1, SLCO5A1, SLIT3, SMAD6, SNTB2, SNX5, SPECC1, SPIDR, SPPL3, SRCAP, SSH2, ST3GAL3, STIL, STT3B, STXBP5, TADA2A, TANC1, TBCD, TCF7L2, THSD4, TIMMDC1, TLE1, TMEM181, TMEM245, TNFRSF11A, TNPO2, TNPO3, TOLLIP, TRAF5, TRIM24, TRIM33, TRIP12, TSNARE1, TULP4, UBA2, UBAP2, UBAP2L, UBE2R2, UBQLN1, UBXN7, UIMC1, USP25, UXS1, VAPA, VCAN, VDAC1, VIRMA, VMP1, WDPCP, WDR37, WDR62, WWC3, XPO1, XPO6, XRN2, YTHDF2, ZBTB20, ZCCHC7, ZDHHC4, ZDHHC7, ZFAND6, ZFHX3, ZFX, ZKSCAN1, ZMYM4, ZNF148, ZNF608, ZNF652, ZNF707, ZRANB1
